Paper: PMC2638149
Source: Rummagene, which extracts columns of genes from supplementary tables. Genes are given as human symbols even where the study used another organism, and not in the table's order.

Column: 1471-2105-9-S12-S9.nxml--Gene_contigs
Genes (15): ACOX2 ADM ARRB1 CACNA1D CACNB3 CCL2 CCL3 CCL4 CCL5 CCR7 ITGAM ITGAX ITGB7 LIPG NPY
